Paper: PMC12857736
Gene lists read by software from the paper's tables and supplementary files (Rummagene). Names were converted to human gene symbols, whatever the organism studied; row order is not kept.

Column: sciadv.adt2804_sm.pdf-1-Antibody
Genes (5): ATP1B2 CD44 EGFR PROM1 SLC1A2
